Paper: PMC10244410 (part 5 of 5)
Gene lists read by software from the paper's tables and supplementary files (Rummagene). Names were converted to human gene symbols, whatever the organism studied; row order is not kept.

Column: 41467_2023_39054_MOESM5_ESM.xlsx-PIE-YTHDC1-GeneSymbol
Caption: scalability of PIE-Seq and gain more insights into RBP functions, we applied PIE-Seq to **2**  Supplementary Data 2
Genes (6): WDR6, MRPS10, TRUB2, EXOSC6, SLC25A29, P3H4

Column: 41467_2023_39054_MOESM5_ESM.xlsx-PIE-YTHDC2-GeneSymbol
Caption: scalability of PIE-Seq and gain more insights into RBP functions, we applied PIE-Seq to **2**  Supplementary Data 2
Genes (56): PERP, SEC61A1, SZRD1, GLUD1, UBE2E3, GNPNAT1, MAPKAPK2, GALNT11, STT3B, FAM168B, YTHDC2, CERK, SENP2, RAB1B, GMFB, TXNRD1, INAFM2, ZFTA, ZNF703, MGAT4B, TPT1, C1orf115, NAA50, G3BP2, TSC22D3, MRPL42, UNC119B, GNPTAB, RABEP1, CCNI, DUSP3, SPCS3, DESI1, ARHGAP35, GINS1, CCT5, NUP43, EEF1A1, DSP, MED29, TSPYL1, CFL2, UBA52, JPT2, TARDBP, SGPL1, CKAP4, DDX6, CDV3, VKORC1L1, HNRNPU, XPO5, SLC7A1, EIF4EBP2, UBE2K, MTSS2

Column: 41467_2023_39054_MOESM5_ESM.xlsx-PIE-YTHDF1-GeneSymbol
Caption: scalability of PIE-Seq and gain more insights into RBP functions, we applied PIE-Seq to **2**  Supplementary Data 2
Genes (603): AUNIP, PPP2CA, MYL12B, CRK, SRSF4, ASPHD2, SLIT2, MTHFD1L, CBX4, ZNF282, EP400, SLC61A1, SLC35G2, ZNF292, ATF3, NETO2, SEPHS2, SRCAP, TEAD4, SPAG5, GID8, UBE2D4, XRCC2, NIP7, TOMM40, LCOR, GPRIN1, HNRNPUL1, ZFAND2B, RGS10, JRK, PTPN1, MBTPS1, PREP, AGPAT5, B3GALT6, INSM1, NCLN, DSP, ZNHIT1, RTF1, SLFN11, C1orf115, CLDN12, LINGO1, NEK9, CYB5R3, DSN1, LZTR1, PYGO2, PTPRF, ZNF398, RPL13, MGAT2, PAK4, HOXA13, HOXC10, FOXD1, WLS, MORC4, GNA13, ARHGEF12, TSKU, RPS6KB1, APBB1, FOXN2, PALLD, TNFAIP1, TIMM22, SRXN1, BRCA1, SEPHS1, BFAR, LHFPL2, EEF2, UBTD2, MED4, STK17A, ATAD1, RAD51AP1, CSTF2T, TMEM129, MID1, KDM3B, LAYN, NCBP2, MARCKS, GOPC, ZNF703, PIGA, SIAH1, POLA2, RAVER1, NUDCD2, PNMA1, KCTD12, KLHL15, CREM, TRUB2, RBBP6, CCDC85C, DEPDC1, TRIB2, HMGN4, GPN1, PTPRU, BCR, TSPAN13, MAML1, ANKRD11, GALNT2, COMMD6, SMPD4, CD164, CENPB, SEMA4B, ZNF480, FXR2, THAP12, NME6, HNRNPR, NUDCD3, TMEM203, ASF1B, CRTC3, TSC22D1, WDR20, TET3, GATA2, GRWD1, BTN2A2, RIMKLA, UGGT1, ZBTB33, SALL2, BCAR1, LRRC61, KIAA0319L, EPB41, SHROOM1, ZBED4, BCL7A, ERBIN, PHF5A, MSL2, AKAP12, H1-10, PLAG1, SP1, RBM38, C3orf38, DONSON, TCF20, SHISA2, OGFR, CERS2, TAX1BP1, TMEM132E, PDIA4, SGCB, ZBTB2, TRIM71, P4HB, ICE1, ZNF688, ZNF514, ARL8B, RAP2A, VPS37B, CPD, LRRC20, TMEM43, IFNLR1, NSD2, LRRC14, CRKL, LRRC8D, CSTF1, ZNF853, ZNF644, TSPYL1, KPNA6, EPB41L1, ST3GAL2, RAB15, KCTD6, ADPGK, CASP8AP2, LRRC8C, TTL, FAM199X, AZI2, PSMD9, GEMIN4, GAB1, CDC42BPB, ZYX, TARBP2, CCDC8, TMEM42, JUNB, MALT1, GNA12, AMOTL1, ZZZ3, TNKS2, TIFA, MED21, TSC22D3, SAMTOR, SELENON, GOLPH3, ARHGAP35, CDK13, CCNT1, EFTUD2, ZFYVE16, ARID1A, TRMT5, ZNF107, NPC2, PALD1, FLT4, FAM171A1, PFKFB3, TRIR, GPAT4, DUSP16, CALM3, ITPRIP, HTRA1, FEM1C, SIVA1, LRPAP1, CALU, RPRD1A, FAM168A, JPH3, PAFAH1B2, SPPL3, ABL1, SETD1A, ICMT, OSER1, MED28, APOL2, FKBP9, KAT6A, ZNF891, CENPF, JUN, BABAM1, VEZF1, TUB, STARD7, RTL6, KLHL9, KPNA1, NAP1L4, EP300, DAG1, TPD52L2, WDR6, TIMP2, KEAP1, TMED10, FBXO42, MFHAS1, DHX30, PRKAB2, PDZD8, PPIL1, KPNA3, LETMD1, NAGLU, RNF139, RITA1, MLLT1, SERTAD2, USP54, METTL9, FOXC1, ABHD3, SRRM2, RNGTT, DHCR24, GADD45B, VCL, CISD3, TFDP1, COQ8A, SOX12, SYNGR2, CNOT6, BTBD6, KRABD3, PFAS, NPLOC4, C10orf88, DHTKD1, AFDN, DIAPH1, CAMKK2, YWHAG, MAEA, HES6, EMILIN3, CTNNA1, MKI67, TMEM263, BPTF, KLHL21, SRSF6, RBSN, PRRC2B, SMARCA4, ARMC7, PITX1, USB1, NFYA, GJA1, SS18, SETD5, SLTM, HIP1, TSPAN3, HASPIN, FSD1, FUNDC2, ASF1A, DICER1, AP3D1, HOXD13, PODXL2, MRPL17, TTPAL, APP, APEX2, SKI, AMFR, SLC25A23, NCK2, PTTG1IP, ARF6, VCAN, HJURP, ZNF48, HILPDA, USP6NL, FBXO28, TIMM29, TMEM97, ARL2BP, SF3B3, BOD1, E2F3, ZNF146, DCBLD2, COCH, GALNT1, CMC2, BAZ2A, NENF, C5orf15, FAM53C, NDUFA6, EIF4A2, TNRC6A, RAB3GAP1, FEN1, TAF5L, NFE2L1, H1-0, SPEN, DSG2, SNX5, SLC1A5, AP1S1, AGK, BRSK2, SLC25A3, SDC1, POLR1B, NR2F1, DNAJC14, PRXL2A, YTHDF1, FAM20B, CCDC71, TUG1, MTOR, EPOP, MDM2, CEBPG, P3H4, FN3KRP, MIEF2, TMEM115, KLHDC10, HPS4, CLSTN1, FOXK2, NANOS1, KLHL27, POFUT1, IP6K1, GPHRA, NUFIP2, RDX, IRF2BP2, LSM10, FAM234B, POMGNT2, SLC25A29, RBM12B, TLNRD1, RBM15B, RPL13A, ZCCHC3, COX6C, THRA, BAMBI, SLC39A9, PPP1CC, MED9, TTI1, DYNLL1, BLOC1S2, COBL, SLC71A2, FAT1, FBXW11, TRIB1, STAU1, KIF5B, ADNP, PUF60, EGLN3, UBAC1, LRIF1, SLC39A6, NRBF2, ELF4, SACK1G, MRPL12, NAXD, ERRFI1, KDELR3, RAF1, FAM89A, STUB1, ERAP2, PLK4, FBXW2, TENT4A, SLC7A1, KLHL18, HAPSTR1, GNS, JAZF1, CTCF, ASIC1, UBAP1, PHF3, COX15, LAMP1, SHCBP1, FOXO4, PTPRA, RANBP6, ZNF354B, EDC3, MTF1, VHL, HMX1, HSPA14, SNX24, C2orf72, ZDHHC18, USP37, TMEM184B, NUP210, UBE2G2, MTAP, C19orf12, PHF23, CZIB, SDE2, DDX23, PTRH2, CDCA4, DYNLL2, PRKDC, HSPA1B, SLC7A5, TPBG, FEM1B, USP22, ZNF138, LMNB2, S100A11, WDR82, TPT1, LRRC8A, DCTN4, ILF3, PMAIP1, ACP2, TRIM32, EFCAB14, ZC3H7B, ACO2, MCM10, STMP1, CIAO1, NPTX1, MAP3K3, SYNE2, GNA11, KDM5C, CD59, HPS6, CHD7, STK35, WDR45B, RNF26, PAQR4, FBXL14, ZNF24, GPR27, RBM6, ATP6V0E1, FDX2, CANT1, IPO9, POGK, RRAGD, HSP90B1, TADA2B, CDYL, SON, DSE, ADCK2, RAI14, WDR41, PUM1, SP3, FBXO17, TBC1D10B, TCF19, SLC25A10, SMU1, FAM32A, RANBP2, AXIN1, FBXO45, RNF4, BASP1, PRKAG2, SDHAF1, PDIA3, MRPS14, CTDNEP1, LITAF, ZNF639, PROCR, ZNF700, PRMT2IP, DVL1, UPF2, TASOR, TRAF4, TP53I11, RSKR, HNRNPA0, UBN1, LRRC8E, HSPA9, SEC61A1, TRIAP1, NSUN2, JUND, ARL6IP1, KNOP1, CCDC71L, ACOT1, ALG2, TMED3, WWTR1, ENO1, DDI2, YIPF1, ACTB, CCM2, YY1, TIAM1, TMEM192, TARDBP, ZNF503, TNFAIP8, SFT2D3, SETD7, POLR2D

Column: 41467_2023_39054_MOESM5_ESM.xlsx-PIE-YTHDF2-GeneSymbol
Caption: scalability of PIE-Seq and gain more insights into RBP functions, we applied PIE-Seq to **2**  Supplementary Data 2
Genes (722): PIKFYVE, CYFIP1, PHF5A, UBXN2B, STUB1, UBE2G2, MED26, KLHL27, LARGE2, SMG6, GPAT4, C14orf119, SYNGR2, ZYX, DYNLL1, PTK2, DLD, FLT4, GINS3, COG2, SLC39A14, HS6ST3, TLNRD1, NIBAN2, BMP4, LIN54, TUB, NFE2L1, SRRM2, FOXC1, PEA15, CSDE1, CTSA, MRGBP, ARMC7, PPM1D, OBSL1, TRIB1, DERL1, RAVER1, SRSF4, SHPK, CDK4, STK35, GEMIN4, UCK1, PAGR1, JMJD4, SS18, XPO6, LSM10, SF3B3, PRTG, FLII, TRIM32, TCTN3, RAB29, PRXL2A, TNFRSF10D, TRMT112, ZNF629, ATF3, RESF1, USP24, HNRNPA0, BRD1, LUZP1, ZNF644, ATXN7L3B, LMAN2, PDIK1L, CDK13, NVL, AKAP12, KLHL11, ABL1, DHTKD1, BCL9, PSMC4, NUP62CL, NR1D2, SLC3A2, MLLT1, NKTR, POMGNT2, VHL, CCDC71, ZSCAN20, SIVA1, INTS5, TMEM121, UPF2, RAF1, ZNF391, IFI6, GMFB, GSR, DUSP16, SSRP1, TMEM97, SDCBP, HNRNPUL1, C5orf15, ZSCAN12, COQ8A, HEXIM1, WDR45B, WDR20, NGRN, GPRIN1, EPOP, R3HCC1, FAM8A1, PPRC1, MEIS2, ICE1, LATS2, SYDE1, ZNF138, FAM32A, B4GALT2, ZC3HAV1, RITA1, TOP3A, SPNS1, SMPD4, SMC3, RBM6, CD164, NAP1L4, METTL9, PLEKHA3, CES2, NUFIP2, MND1, BTBD6, FBXO17, CHMP2B, TMEM184B, OSBPL11, HAGH, PPP2R2D, EEF2, UBAP1, DONSON, ZNF140, ERBB3, MARCKS, TPD52L2, PFKFB3, SP3, PRMT2IP, SHF, SFT2D3, GOLPH3, JPH3, PDZD8, TTC9, ROCK2, ANKLE2, SPAG5, ATP6AP2, MFHAS1, TNKS2, SACK1G, COQ10A, NUP210, ELMO2, TNFRSF10B, ZMYND19, KNOP1, WDHD1, ISL2, PALB2, SLC39A7, INTS11, TMEM42, TIMM10B, HSBP1, DBF4B, ACTR1B, RIMOC1, USP1, TRAF4, MED13, NCBP2, ZNF212, NCK2, WDR41, SP1, GJA1, PITX1, LRP3, CDCA5, HCFC1, BRCA1, ZDHHC18, TSN, HDGFL3, TAP2, BCL2L11, DVL3, JARID2, KCTD12, FAM171A1, SHROOM1, MRPL34, PNMA8A, DENND4B, DNAJC5, ZFP41, HIP1, MAGEF1, TTL, KLHL22, MLEC, EIF4A2, ZNF678, ARHGAP5, CLSTN1, SLIT2, RABEP1, ZNF567, DNAJB9, PLAT, CTDNEP1, COA6, EIF4G1, ZSCAN32, CALM3, CLUH, TMEM98, NCOR2, ATP13A3, SNRK, GADD45B, ZNF280B, JUN, HAPSTR1, TMEM219, CIAO1, CLP1, IVD, POGZ, NETO2, PLAGL2, ZNF292, ZSCAN30, LIN28B, PHACTR4, UBAC1, DNAAF2, NCLN, PGD, SLC71A1, RMI2, DSG2, MORC4, KCMF1, RNF213, DNAJC30, AEN, CNRIP1, CHST12, STRN4, FAM53C, CHD7, CEP20, PIGS, AKT3, MGME1, NME6, PYCR2, TIFA, SRXN1, OSER1, MBTPS1, P3H4, CDK9, NIPSNAP2, DNAJB4, IVNS1ABP, NUP50, RAD51AP1, SLC35G2, SEPHS1, AMOTL1, EIF1AX, ZNF281, SPPL3, SKI, IP6K1, ZC3H4, TMEM129, PPP2CB, FYTTD1, DCAF7, RNF4, MIEF1, KCTD6, AP3D1, RAB3GAP1, ZNF574, UCK2, ASPHD2, PIP4P1, USP54, TMEM177, GNAI1, MATR3, RYBP, MSANTD2, CTCF, SMC1A, IPO9, TMEM60, SETD1A, THAP8, HMGN4, MKRN2, ZNF503, ZCCHC3, EID2, LINGO1, FEM1B, TUSC1, AGK, TMEM183A, POLDIP2, SOX12, RBBP6, AMFR, RPL13A, RIC8A, PFAS, UBE3A, ADCY7, DHX30, CDO1, MAPKAPK2, MRPS27, MCAT, TCF19, PDP2, PHAF1, MYL12B, PEX26, TMEM9B, COCH, TNFSF9, CCDC127, CEP78, ZNF398, ZBED5, MBNL1, RASSF1, SKP1, RBSN, PTPRA, CNOT6L, HOXA13, PSME2, WDR33, CBR1, DAPK1, ATP6V0E1, MID1, DHCR24, HILPDA, HSPD1, MCM8, CBX4, COL4A1, DOT1L, UNC13B, SNX14, LAPTM4B, LIMD1, MACF1, SMIM3, TSC22D3, USP37, KDM5A, DYNC1LI2, ERAL1, TUBB, FUOM, VPS35, CRTC3, TCOF1, BTG1, IRF2BP2, TNFAIP1, ZNF286A, ZNF146, SUDS3, RPL37A, PPP4R3A, SH3GLB2, GSK3A, KEAP1, GSTO1, MCM3AP, EP400, ATP5PF, RPL13, ZNF217, DVL1, H1-0, WLS, TBC1D10B, INO80, ILF3, E4F1, BROX, TTI1, YPEL3, CREM, MTDH, ZC3H11A, TRAF2, DDR1, PDIA3, APC, AKAP13, RNF10, POGK, TSC22D1, ZNF687, NENF, DENND6A, ADAR, RDX, HOXB6, CPD, C3orf38, APP, ATXN1L, NSD2, MED28, PAK4, EDC3, CENPB, ANKRD11, TOR1A, ASB13, NUDCD2, CXXC5, L3MBTL2, BRD9, DHX40, SEPHS2, DAP3, DCTN4, PCGF6, ZFAND2B, BOD1, SETD5, PURB, PPP1R10, CMC2, CTDSP2, CEBPG, ARF6, FLCN, SLC7A5, VCL, CCNT1, GALNT1, TNFRSF21, VEZF1, NFYA, KCTD9, CSTF1, HARS1, GOSR1, KBTBD2, SCAMP3, FNDC10, SRP9, MGAT2, NUP107, SCO2, RNF169, EGLN1, CDC42EP1, GINS2, SALL2, ATP6V0E2, NEMP1, NME4, HNRNPR, SEMA4B, BCAR1, SLC1A5, AGTRAP, GUSB, C19orf12, CDC42BPB, SIAH1, USP38, PIP4K2B, EPN1, C5orf24, SNX6, SLC35A4, ERAP2, KAT6A, PLEKHG2, CAPRIN1, ARPP19, ABHD15, PPP1CC, RNF26, DYNLL2, MRPS21, PHF3, VTI1B, MPHOSPH9, ZC3H7B, SEC16A, CDKN2AIP, SPEN, EBP, CDT1, MDM2, ADNP, PINX1, CBX2, HSPA9, MAP7D1, GALNT2, TNPO1, KDM5C, AMBRA1, YIPF6, FBXO42, ZNF639, MRPL20, FOXK2, CSTF2T, MAST2, CAMSAP2, DFFA, SCRIB, CPT2, CBL, ID1, POLR1B, TBC1D14, SCOC, TPBG, LARP1, SNX24, SART1, PERP, UBB, MAP3K21, PSEN2, SMIM15, HIGD2A, ZNF318, RBM15B, PAQR5, TMEM106C, RAN, CASP8AP2, CRKL, CREBL2, PPP2R2A, CDC37L1, ASPNAT, XPOT, CPE, SLC25A3, SRSF6, GNA12, DTX3L, ISCA1, RRAGD, STOX2, ARID5B, PRKDC, ASF1B, DAP, SASS6, BICD2, ENAH, CYTH3, EMX2, GM2A, RNGTT, SLC25A29, E2F3, MED4, APBB1, ZNF853, TCF20, DBNDD1, USP10, MKI67, BFAR, CTNNBIP1, TRIB3, ZNF562, FEN1, TMEM203, CALU, UBFD1, JUNB, MICALL1, BCR, KIF11, TAOK1, TRIB2, LITAF, KRI1, FBXO9, PTPRU, TRMT2A, B3GALT6, TSPAN3, TMED3, TAF5L, MTMR4, ARL4D, EMC10, OPA3, HSPA1B, C22orf39, P4HB, GPD2, TMEM218, TARBP2, CRK, EFTUD2, DESI2, ZNF134, LRRC61, BRAT1, KDM2A, TATDN3, GID8, ASIC1, DYRK3, SLC10A3, MED9, CREBZF, AP1S1, BCL7A, VPS37B, MAEA, PUF60, CCDC142, MSL2, TSPAN5, RETREG3, YTHDF2, RRP1B, PCBP4, CCDC8, TXNDC15, ZCCHC10, HOXD13, CHD1, PLS3, CDC123, PANK3, EXOC6, PPIP5K1, FEM1C, PLAG1, EMILIN3, GPHRA, ZBTB2, CCDC51, CCDC74A, CCND3, SOCS5, FAM89A, TOPORS, ERRFI1, ACP2, FDX2, CHMP6, ICMT, GPR153, MKRN1, RRBP1, PIM3, PURA, POLA2, FAT1, CERS6, EP300, MARVELD1, RAB5A, SON, ZKSCAN8, RNF38, DHRS13, CBX6, MED21, TRIR, FOSL2, AHRR, PIP5K1C, TEDC2, LTAP1, UMPS, CENPW, BASP1, CMTM7, PHF23, MRM2, JUND, EPB41L1, NOTCH2, SRCAP, MED13L, SLC26A2, ACVR1B
